Source: Rummagene, which extracts columns of genes from supplementary tables. Genes are given as human symbols even where the study used another organism, and not in the table's order.

Genes (38): AEBP1, AHNAK, BCL2L2, BHLHE40, CCDC47, CDK12, CLTC, COIL, CUX1, CWC25, DDX42, DDX5, DHX8, EEF1D, FAM50B, GPKOW, H2BC12, H4C14, H4C8, JUP, LUC7L3, MED1, MSI2, MYPN, NEDD1, PFKP, PIK3R3, RANGAP1, RAVER1, RBM14, RNF213, RNPC3, SLFN5, SMARCE1, SMC4, SYT1, TANC1, TPM3
Column: ACEL-23-e14301-s001.pdf-0-Unnamed_0

Genes (46): ACTL6A, ALDOA, CCT2, CCT7, COPG1, DDX1, DNMT1, EXOSC2, FUS, GNL3, HCFC1, HNRNPA3, ILF3, KARS1, KHSRP, KIF11, KIF23, LSM7, MCM6, MOV10, MSH6, NCAPG2, NCAPH, NOLC1, NUP107, PCBP1, PDIA3, POLR2E, PPP4C, PRDX1, PRPF38A, PSMA7, PSMC3, RARS1, RFC3, RFC5, RSRC1, SERBP1, SET, SHCBP1, SMARCC1, SMC3, SRRT, TARS1, TCERG1, VCL
Column: ACEL-23-e14301-s001.pdf-1-TRIM28

Genes (46): BAG2, BAZ1A, C1QBP, CAD, CCDC9, DDX39A, DKC1, DLGAP5, EIF4A1, ENO1, GAPDH, GLE1, HNRNPAB, HNRNPD, HNRNPF, HNRNPM, HSPA2, HSPA8, HSPB1, LGALS3, LMNA, MSH2, NCAPD3, NCAPH2, NOP56, NUDT21, PAICS, PARP1, PPIB, PPP1CA, PRIM2, PRMT1, PTBP1, RIN1, RPS2, RPSA, SCAF8, SND1, SNRNP40, SRSF3, SRSF7, SSRP1, THOC6, TRA2B, TUBA4A, TUBB
Column: ACEL-23-e14301-s001.pdf-2-SMARCD3

Genes (39): ACTA2, ACTB, ANP32A, ATAD3A, ATAD3B, DSP, EBNA1BP2, EEF1E1, EXOSC8, EXOSC9, FABP5, FASN, FBL, FLNA, HMGB2, HSP90B1, HSPA5, IGF2BP3, IMPDH1, LMNB1, MAGOHB, MAP1B, MCM2, MCM5, MIOS, PDIA4, PDIA6, PGD, RBM3, RFC4, S100A10, SEC13, SELENBP1, TALDO1, TFRC, TKT, TUBA1B, VARS1, VASP
Column: ACEL-23-e14301-s001.pdf-3-MED8

Genes (6): MDM4, PRPF4, PRPF8, SF3B1, SNRNP70, SNRPB
Column: ACEL-23-e14301-s003.pdf-0-target_gene

Genes (30): GADD45A, GDF15, L3MBTL2, MDM4, NCF2, PPIH, PRPF4, PRPF8, PTBP1, RBM10, SERPING1, SF3A1, SF3A2, SF3B1, SNRNP40, SNRNP70, SNRPA, SNRPA1, SNRPB, SNRPB2, SNRPF, SRSF1, SRSF2, SRSF3, SRSF7, TRA2A, TRA2B, U2AF1, VAMP7, VMA12
Column: ACEL-23-e14301-s002.pdf-1-KHSRP

Paper: PMC11561654
